Paper: PMC10107260
Source: Rummagene, which extracts columns of genes from supplementary tables. Genes are given as human symbols even where the study used another organism, and not in the table's order.

Column: ETC-42-367-s001.xlsx-Table_S7_ToxCast_Assays-Unnamed_3
Caption: and undeveloped land cover in their surrounding watersheds (Figure 1 and Supporting Information, Table **S1**)  Supplementary information  Click here for additional data file
Genes (99): ACHE, ADORA1, ADORA2A, ADRB1, AHR, AKT1, AR, BACE1, BCHE, CEBPB, CHRM1, CHRM2, CHRM3, CHRM4, CHRNA2, CKB, CREB3, CSNK1D, CSNK2A1, CYP19A1, CYP1A1, CYP1A2, CYP1B1, CYP2A6, CYP2B6, CYP2C18, CYP2C19, CYP2C8, CYP2C9, CYP2D6, CYP2J2, CYP3A4, DIO1, EGR1, ESR1, ESR2, ESRRA, GABRA1, GLI3, HDAC1, HIF1A, HMGCS2, HRH1, HSF1, HTR2C, HTR5A, HTR7, KCNH2, LTB4R, MET, MMP1, MMP2, MMP7, MTF1, NFE2L2, NFKB1, NR1H2, NR1H3, NR1H4, NR1I2, NR1I3, NR3C1, NTRK1, OPRD1, OPRM1, PAX6, PDE4A, PDE5A, PGR, POU2F1, PPARD, PPARG, PTAFR, PTGS1, PTGS2, PTPN13, RARA, RARG, RORC, RXRA, RXRB, SIRT3, SLC5A5, SLC6A2, SLC6A3, SMAD1, SP1, SREBF1, SULT2A1, TACR2, TBXA2R, THRA, TP53, TPO, TSHR, TSPO, UGT1A1, VDR, XBP1
